Paper: PMC9119844
Gene lists read by software from the paper's tables and supplementary files (Rummagene). Names were converted to human gene symbols, whatever the organism studied; row order is not kept.

Column: 41366_2022_1136_MOESM2_ESM.xlsx-S8-Association_of_adipose_tissue_ACE2_expression_with_adipose_gene_expression_levels_of_components_of_the_renin-angiotensin_system_and_inflammatory_markers
Caption: vary between studies. We thus conducted a random-effects inverse-variance weighted meta-analysis of up to **1**  Supplementary Tables 1-8
Genes (7): AGT, AGTR1, CCL2, CD68, IL1B, IL6, TNF
